Paper: PMC13695677
Source: Rummagene, which extracts columns of genes from supplementary tables. Genes are given as human symbols even where the study used another organism, and not in the table's order.

Column: v1.xml-Table_1-Nearest_Gene
Genes (14): TCF12, PARPBP, AGBL2, IL20RB, FBXL17, TMEM18, MAD1L1, MPHOSPH9, ARHGAP39, MANBA, KDM4A, SEMA3F, RPLP2, HELZ
